Gene lists read by software from the paper's tables and supplementary files (Rummagene). Names were converted to human gene symbols, whatever the organism studied; row order is not kept.

Genes (14): ABO, DPP9, FOXP4, IFNAR2, IL10RB, KANSL1, LZTFL1, OAS1, PLEKHA4, SLC6A20, TAC4, TMEM65, TYK2, ZBTB11
Column: Table_1.xls-genes_and_SNPs_related_to_COVID-Summary_of_host_genes_and_variants_related_to_SARS-CoV-2_susceptibility_and_COVID-19_outcomes; Table_2.xls-Sheet1-Unnamed_1
Caption: and single nucleotide polymorphisms (SNPs) identified by genome wide association studies were summarized in **Table S1**  Click here for additional data file

Genes (7): ACE2, ATP6AP1, ATP6V1A, CCDC22, NPC1, PIK3C3, RAB7A
Column: Table_9.xls-CellMiner_p_0_01-Gene; Table_9.xls-CellMiner_p_0_05-Gene; Table_5.xls-Sheet1-Survival_analysis_and_univariate_Cox_regression_analysis_for_the_relationship_between_the_overall_survival_and_expressions_of_SARS-CoV-2-required_genes
Caption: we evaluated the influence of SARS-CoV-2-required genes in anti-cancer drug sensitivity. As summarized in **Table S9**  SARS-CoV-2-required genes associated with drug sensitivity  Click here for additional data file

Genes (8): ACE2, ATP6AP1, ATP6V1A, CCDC22, NPC1, PIK3C3, RAB7A, TMPRSS2
Column: Table_6.xls-Sheet1-Unnamed_1; Table_5.xls-Sheet1-Unnamed_6; Table_12.xls-all_miRNA-geneName; Table_8.xls-Immune_infiltration-Pancaner-Unnamed_1
Caption: KIRC compared with low stage type (Stage I or II) ( Figure S1B and **Table S6**)  Click here for additional data file

Genes (255): A2M, ABCA3, ABCA8, ABI3BP, ACADL, ACKR1, ACVRL1, ADAMTS8, ADH1B, ADRB1, ADRB2, AGER, AGTR2, ALOX5AP, ALPL, ANKRD1, ANKRD29, ANLN, ANOS1, ANXA3, AOC3, AQP1, AQP4, ARHGAP31, ARHGEF15, ATOH8, BIRC5, BTNL9, C14orf132, C1QB, C4BPA, C5AR1, C7, CA4, CACNA2D2, CALCRL, CAT, CAV1, CAVIN2, CBLC, CCL23, CCNB1, CD36, CD52, CD93, CDC20, CDH5, CFD, CGNL1, CHRDL1, CIMIP1, CLDN18, CLDN5, CLEC14A, CLEC3B, CLIC3, CLIC5, COL10A1, COL1A1, COX4I2, CPA3, CPB2, CRABP2, CRTAC1, CSF3, CSRNP1, CST1, CTHRC1, CXCL13, CXCL14, CXCL2, CYBRD1, CYP4B1, CYYR1, DES, DLC1, DMBT1, DUOX1, ECRG4, ECSCR, EDN1, EDNRB, EFCC1, EMCN, EMP2, ENTREP1, EPAS1, ESAM, ETV4, FABP4, FAM107A, FBLN5, FCN3, FGD5, FGFR4, FGR, FHL1, FHL5, FLRT3, FMO2, FOSB, FOXF1, GDF10, GGTLC1, GIMAP6, GIMAP8, GJB2, GKN2, GLIPR2, GPA33, GPD1, GPIHBP1, GPM6A, GPX2, GPX3, GRK5, HBA2, HBB, HEG1, HHIP, HIGD1B, HMGB3, HSD17B6, HSPA12B, HSPB6, HSPB8, HYAL1, ID4, IL33, IL33R, IL7R, INMT, ITLN1, ITLN2, ITM2A, JAM2, KANK3, KCNK3, LAMP3, LDB2, LGI3, LIMS2, LPL, LRRC32, LRRC36, LRRK2, LTBP4, LYVE1, MAMDC2, MARCO, MCEMP1, MDK, MFAP4, MGAT3, MMP1, MMP11, MMP12, MMP28, MRC1, MS4A15, MS4A7, MSR1, MT1M, MYADM, MYBL2, MYH11, MYZAP, NCKAP5, NDNF, NPNT, NPR1, NRGN, OLR1, OSCAR, PDK4, PEBP4, PECAM1, PGC, PID1, PLA2G1B, PLA2G4F, PLAC9, PODXL2, PRX, PSAT1, PTGDS, PTPN21, PTPRB, PYCR1, RAI2, RAMP2, RAMP3, RASGRF1, RASIP1, RBP4, RETN, RGCC, ROBO4, RRM2, RTKN2, S1PR1, SACK1A, SCGB1A1, SCGB3A1, SCGB3A2, SCN7A, SEMA3G, SFTPA1, SFTPA2, SFTPB, SFTPC, SFTPD, SH2D3C, SLC1A1, SLC2A1, SLC39A8, SLC46A2, SLC6A4, SLIT2, SLIT3, SLPI, SPARCL1, SPN, SPOCK2, SPP1, STX11, SUSD2, TAMALIN, TCF21, TEK, TENT5B, TK1, TMEM100, TMPRSS4, TMT1A, TNNC1, TNS1, TNXB, TOP2A, TPPP3, TPSAB1, TPSB2, TPX2, UBE2C, UBE2T, UPK3B, VEGFD, VEPH1, VIPR1, VSIG2, VSIG4, VWF, WIF1, WWC2, ZNF385B
Column: Table_10.xls-merged_DEGs-Unnamed_0
Caption: and 236 downregulated genes showed a consistent association with both LUAD and LUSC ( **Table S10**)  Identification of differentially expressed genes in LUAD and LUSC, and their association with prognosis of lung cancer patients  Click here for additional data file

Genes (1746): A2M, AADAC, AARD, ABCA3, ABCA8, ABCC3, ABCG1, ABCG2, ABHD11, ABI3BP, ABLIM1, ABLIM3, ACADL, ACE, ACKR1, ACKR4, ACOXL, ACP5, ACSL4, ACSS3, ACTG2, ACVRL1, ACY3, ADA2, ADAM12, ADAM28, ADAM8, ADAMDEC1, ADAMTS1, ADAMTS8, ADAMTSL3, ADAMTSL4, ADARB1, ADCK5, ADCY4, ADCY9, ADGRD1, ADGRE1, ADGRE3, ADGRE5, ADGRF1, ADGRF5, ADGRG1, ADGRL2, ADGRL4, ADH1B, ADM2, ADPRH, ADRB1, ADRB2, ADTRP, AFAP1L1, AFF3, AGER, AGR2, AGR3, AGRP, AGT, AGTPBP1, AGTR1, AGTR2, AHNAK, AHNAK2, AIF1, AIM2, AK1, AK4, AKAP12, AKAP13, AKR1B10, AKR1C2, AKR7A3, ALDH18A1, ALDH1A1, ALDH2, ALDH3B1, ALDH3B2, ALKAL2, ALOX15, ALOX15B, ALOX5, ALOX5AP, ALPL, ALPP, AMOTL1, AMOTL2, ANGPT1, ANGPT4, ANGPTL1, ANGPTL4, ANGPTL7, ANKRD1, ANKRD22, ANKRD29, ANKS1A, ANLN, ANO6, ANO9, ANOS1, ANPEP, ANXA1, ANXA3, ANXA8L1, AOC1, AOC3, AOX1, APBB1, APLN, APLNR, APOBEC3B, APOBR, APOC1, APOL3, APOL4, APOLD1, AQP1, AQP4, AQP9, ARAP3, ARC, ARHGAP18, ARHGAP23, ARHGAP24, ARHGAP29, ARHGAP30, ARHGAP31, ARHGAP40, ARHGAP44, ARHGAP6, ARHGEF15, ARHGEF16, ARHGEF19, ARHGEF26, ARHGEF37, ARHGEF6, ARMCX1, ARRB1, ARRDC4, ASF1B, ASNS, ASPHD1, ASPM, ATAD2, ATF3, ATIC, ATOH8, ATP13A4, ATP6V1C2, AURKA, AURKB, AXL, B3GALNT1, B3GNT3, B3GNT6, B4GALNT4, B4GALT2, BAIAP2L2, BARX1, BARX2, BASP1, BCHE, BCL2A1, BCL2L15, BCL6B, BCL9, BEX4, BEX5, BHLHA15, BHLHE41, BICDL1, BIK, BIRC5, BMAL2, BMP2, BMP5, BMP6, BMPER, BMPR2, BOP1, BPIFA1, BST1, BTG2, BTK, BTNL9, BUB1, BUB1B, BZW2, C10orf67, C11orf96, C11orf97, C14orf132, C16orf89, C1QA, C1QB, C1QC, C1QTNF6, C1QTNF7, C1orf115, C1orf116, C1orf162, C1orf198, C1orf21, C2, C2CD4A, C4BPA, C5AR1, C6, C7, C8B, CA2, CA3, CA4, CA9, CAB39L, CABCOCO1, CABLES1, CABYR, CACHD1, CACNA2D2, CACNG4, CADM1, CALCOCO1, CALCRL, CAMK2N1, CAMP, CAPN5, CAPN9, CAPSL, CARD11, CARD16, CASKIN2, CASP1, CASQ2, CASS4, CAT, CAV1, CAV2, CAVIN1, CAVIN2, CBLC, CBX2, CBX7, CCBE1, CCDC167, CCDC170, CCDC50, CCDC69, CCDC85A, CCL14, CCL18, CCL19, CCL2, CCL21, CCL23, CCL24, CCM2L, CCN1, CCN2, CCN4, CCN5, CCNA2, CCNB1, CCNB2, CCND2, CCNE1, CCNF, CCNO, CCNP, CCRL2, CCT3, CD101, CD163, CD300C, CD300LF, CD300LG, CD302, CD34, CD36, CD37, CD4, CD44, CD52, CD53, CD5L, CD69, CD79A, CD81, CD83, CD93, CDA, CDC20, CDC25C, CDC45, CDC6, CDCA3, CDCA4, CDCA5, CDCA7, CDCA8, CDH13, CDH3, CDH5, CDHR3, CDK1, CDKN1C, CDKN2A, CDKN2B, CDKN3, CDO1, CDT1, CEACAM1, CEACAM21, CEACAM5, CEBPA, CELF2, CEMIP, CENPA, CENPF, CENPM, CENPU, CEP55, CERCAM, CES1, CFAP141, CFAP144, CFAP276, CFAP52, CFAP73, CFAP77, CFAP90, CFB, CFD, CFL2, CFP, CFTR, CGNL1, CHEK1, CHI3L2, CHRDL1, CHRM1, CIBAR2, CILP2, CIMAP1C, CIMIP1, CIMIP2B, CIT, CITED2, CKAP2L, CKS1B, CLDN10, CLDN18, CLDN3, CLDN5, CLDN6, CLEC12A, CLEC14A, CLEC1A, CLEC3B, CLEC4E, CLIC2, CLIC3, CLIC5, CLU, CLXN, CNFN, CNN1, CNRIP1, CNTN6, COBL, COL10A1, COL11A1, COL17A1, COL1A1, COL1A2, COL3A1, COL4A3, COL4A4, COL5A1, COL5A2, COL6A6, COLEC12, COMP, CORO1C, CORO2B, COX4I2, COX7A1, COXFA4L3, CP, CPA3, CPAMD8, CPB2, CPED1, CPM, CPNE7, CPS1, CPVL, CPXM1, CRABP2, CRIM1, CRLF1, CRTAC1, CRY2, CRYAB, CSF2RB, CSF3, CSF3R, CSRNP1, CSRP1, CST1, CST5, CST6, CSTA, CT83, CTDSPL, CTHRC1, CTIF, CTNNAL1, CTSG, CTSH, CTSS, CTSW, CTXND1, CX3CL1, CX3CR1, CXCL12, CXCL13, CXCL14, CXCL16, CXCL2, CXCL3, CXCL5, CXCR1, CXCR2, CYB5A, CYBB, CYBRD1, CYGB, CYP24A1, CYP27A1, CYP2B6, CYP4B1, CYRIA, CYS1, CYYR1, DAAM2, DAB2, DAB2IP, DACH1, DAPK1, DAPK2, DBNDD1, DCDC2, DCN, DCSTAMP, DDIT4L, DDR2, DENND2A, DENND3, DEPDC1, DEPDC1B, DEPP1, DEPTOR, DERL3, DES, DHCR24, DIPK2B, DKK2, DKK3, DLC1, DLGAP5, DMBT1, DNAAF9, DNAI2, DNAJB4, DNAJC12, DNAJC22, DNASE1L3, DNASE2B, DNTTIP1, DOCK11, DOCK4, DOK2, DPEP2, DPT, DPYSL2, DRAM1, DRC1, DSG2, DSP, DST, DTL, DTYMK, DUOX1, DUOXA1, DUSP1, DUSP4, DYNLRB2, E2F3, E2F8, ECM2, ECRG4, ECSCR, ECT2, EDN1, EDNRB, EEF1A2, EFCC1, EFEMP1, EFNA3, EFNA4, EFNB1, EFNB2, EGFL7, EGLN3, EGR1, EGR2, EGR3, EHD2, EIF4EBP1, ELAPOR2, ELN, EMCN, EMILIN2, EML1, EMP1, EMP2, EMP3, ENG, ENO1, ENPP2, ENTPD8, ENTREP1, EPAS1, EPB41L2, EPB41L3, EPCAM, EPHA10, EPHB2, EPHX3, EPN3, ERG, ERICH2, ERO1A, ESAM, ESPN, ETS1, ETS2, ETV1, ETV4, ETV5, EVI2B, EXO1, EZH2, F10, F11, F2RL3, F8, FA2H, FABP4, FABP5, FAM107A, FAM110D, FAM111B, FAM162B, FAM167A, FAM167B, FAM184A, FAM216B, FAM43A, FANCI, FAP, FAXDC2, FBLN1, FBLN5, FBP1, FBXO32, FCER1A, FCER1G, FCGR3A, FCGR3B, FCN1, FCN3, FDCSP, FEN1, FERMT1, FERMT2, FERMT3, FEZ1, FFAR4, FGB, FGD3, FGD5, FGF2, FGFBP2, FGFR2, FGFR4, FGL1, FGR, FHDC1, FHL1, FHL2, FHL5, FIBIN, FILIP1, FKBP10, FKBP11, FLAD1, FLI1, FLRT3, FLT4, FLVCR2, FMO2, FMO3, FNDC1, FNDC4, FOLR1, FOLR3, FOS, FOSB, FOXA2, FOXA3, FOXF1, FOXF2, FOXM1, FPR1, FPR2, FRMD3, FRY, FSTL3, FUT2, FUT3, FUT8, FXYD1, FXYD3, FXYD6, FZD4, GAB1, GAB2, GABARAPL1, GADD45B, GALNT14, GALNT18, GALNT5, GALNT6, GALNT7, GAPDH, GAS6, GAS7, GATA2, GATA6, GBP4, GCLC, GCNT3, GDF10, GFOD1, GFRA3, GFUS, GGCT, GGTA1, GGTLC1, GIMAP1, GIMAP4, GIMAP6, GIMAP7, GIMAP8, GINS1, GINS2, GIPC2, GJA1, GJA4, GJA5, GJB2, GJB3, GKN2, GLDN, GLIPR2, GMFG, GNAQ, GNG11, GNPNAT1, GOLGA7B, GOLM1, GPA33, GPC3, GPD1, GPD1L, GPER1, GPIHBP1, GPM6A, GPM6B, GPR146, GPR4, GPR87, GPRC5A, GPRIN1, GPRIN2, GPT2, GPX2, GPX3, GRAMD2A, GREM1, GRIA1, GRK5, GRN, GSDMB, GSTA4, GSTM5, GTSE1, GUCY1A2, GYG2, GYPC, GYPE, H2AC25, H2AC8, H2AX, H2BC4, H2BC5, H2BC8, H3C10, H4C8, HACD4, HAS1, HBA1, HBA2, HBB, HBEGF, HCAR2, HCK, HCST, HEG1, HES6, HEY1, HGD, HHIP, HHIPL2, HIF3A, HIGD1B, HJURP, HK3, HLA-DOA, HLA-DPA1, HLA-DPB1, HLA-DQA1, HLA-DQB1, HLA-DRA, HLA-DRB1, HLA-DRB5, HLA-E, HLF, HMGA1, HMGB3, HMGCS1, HMMR, HNF4G, HOATZ, HOPX, HORMAD1, HOXA5, HOXB7, HOXC10, HPCAL1, HPGD, HPGDS, HPS5, HRCT1, HROB, HS6ST2, HSD11B1, HSD17B13, HSD17B4, HSD17B6, HSH2D, HSPA12B, HSPB6, HSPB7, HSPB8, HSPD1, HSPE1, HTR3A, HTR3C, HYAL1, HYAL2, ICAM1, ICAM2, ID1, ID2, ID3, ID4, IER5L, IFIT3, IFNGR1, IFT57, IGFBP3, IGLL5, IGSF10, IGSF9, IHH, IL20RA, IL33, IL33R, IL34, IL37, IL3RA, IL4I1, IL6, IL7R, INAVA, INMT, INPP5K, INSIG1, IQANK1, IQCN, IQGAP3, IRAK1, IRF8, IRX1, IRX2, ITGA11, ITGA8, ITGAL, ITIH5, ITLN1, ITLN2, ITM2A, ITPKA, ITPRID2, ITPRIP, JAM2, JAM3, JAML, JCAD, JDP2, JPT1, JSRP1, JUN, JUNB, JUND, KANK2, KANK3, KAT2A, KAT2B, KCNJ15, KCNJ5, KCNJ8, KCNK3, KCNN4, KCNQ1, KCNT2, KCTD12, KDELR3, KDR, KHDC4, KHDRBS2, KIAA0040, KIF11, KIF18B, KIF1C, KIF20A, KIF23, KIF26B, KIF2C, KIF4A, KIFC1, KIFC2, KL, KLF10, KLF13, KLF15, KLF2, KLF4, KLF6, KLF9, KLK10, KLK11, KNTC1, KPNA2, KRT15, KRT16, KRT4, KRT6A, KRT8, KRT80, KRTCAP3, LAD1, LAIR1, LAMA3, LAMB2, LAMC3, LAMP3, LAPTM4B, LAPTM5, LARGE2, LATS2, LBH, LCN2, LCP1, LDB2, LDHA, LDLR, LDLRAD1, LEPR, LGALSL, LGI3, LGR4, LGSN, LHFPL3, LHFPL6, LIFR, LILRA5, LIMCH1, LIMD1, LIMS2, LIN7A, LIPA, LMCD1, LMNB1, LMO2, LMO7, LMOD1, LMTK1, LNX2, LOC102724971, LOXL2, LPL, LPXN, LRP1, LRRC15, LRRC25, LRRC32, LRRC36, LRRC4, LRRC46, LRRK2, LRRN3, LRRN4, LSAMP, LSR, LST1, LTBP2, LTBP4, LY6D, LY86, LYPD1, LYPD3, LYVE1, LYZ, MAB21L4, MACROD2, MAD2L1, MAFF, MAGI3, MAL, MAMDC2, MANEAL, MANF, MAOA, MAOB, MAP1LC3C, MAP3K3, MAP7D2, MAPK4, MARCKSL1, MARCO, MATN3, MB, MCEMP1, MCM10, MCM2, MCM4, MCM6, MDK, MELK, MELTF, MEST, METTL1, MEX3A, MFAP2, MFAP3L, MFAP4, MFNG, MFSD2A, MGAT3, MGP, MICALL2, MID1IP1, MKI67, MME, MMP1, MMP11, MMP12, MMP13, MMP19, MMP28, MMP7, MMP9, MMRN1, MMRN2, MND1, MNDA, MOCS1, MORN5, MPEG1, MRC1, MROH6, MS4A15, MS4A2, MS4A4A, MS4A7, MS4A8, MSMO1, MSN, MSR1, MSRB3, MT1A, MT1M, MTARC2, MTHFD2, MTURN, MUC13, MUC15, MUC20, MUC21, MUC3A, MUC4, MUC5B, MVB12B, MXRA5, MYADM, MYBL2, MYCT1, MYEOV, MYH10, MYH11, MYL9, MYLK, MYO19, MYO1B, MYO1C, MYOC, MYOZ1, MYRF, MYZAP, MZB1, NAPSA, NATD1, NCAPG, NCAPG2, NCAPH, NCF2, NCKAP1L, NCKAP5, NDC80, NDN, NDNF, NDRG2, NDRG4, NDST1, NEBL, NECAB1, NECTIN1, NECTIN4, NEDD4L, NEDD9, NEK2, NES, NET1, NEXN, NFAM1, NFIX, NFKBIA, NGEF, NHERF2, NHSL1, NICOL1, NIM1K, NINJ2, NKD2, NKG7, NLRC4, NME1, NME4, NMU, NMUR1, NOSTRIN, NOTCH4, NOVA2, NPM3, NPNT, NPR1, NPR3, NQO1, NR0B2, NR4A1, NR4A3, NRGN, NRN1, NT5E, NTM, NTN4, NUF2, NUPR1, NUSAP1, NXPH3, OASL, OCIAD2, ODAM, OGN, OLFML1, OLFML2A, OLR1, ORC1, ORC6, OSCAR, OTUD1, OTULINL, P2RY1, P2RY14, P2RY6, P3H2, P3H4, PABPC1L, PAEP, PAFAH1B3, PAICS, PALD1, PALMD, PANX2, PAPSS2, PAQR5, PBK, PC, PCDH12, PCDH17, PCDHGB7, PCDHGC3, PCLAF, PCOLCE2, PCP4, PCSK9, PCYOX1, PDCD2L, PDE2A, PDE5A, PDGFB, PDIA4, PDK4, PDLIM1, PDLIM2, PDPN, PDZD2, PEAK1, PEAR1, PEBP4, PECAM1, PEG10, PER1, PF4, PFKP, PGAP4, PGC, PGGHG, PGM2L1, PGM5, PHACTR1, PHACTR2, PHKA1, PHLDA2, PHLDB2, PHYHD1, PI16, PID1, PIGR, PIK3IP1, PILRA, PIMREG, PIP5K1B, PITX1, PKDCC, PKIG, PKMYT1, PKNOX2, PKP3, PLA1A, PLA2G1B, PLA2G3, PLA2G4A, PLA2G4F, PLAC8, PLAC9, PLAU, PLBD1, PLEK2, PLEKHA6, PLEKHH2, PLEKHN1, PLEKHO2, PLK1, PLLP, PLOD2, PLPP2, PLPP3, PLSCR4, PLXDC2, PLXNB3, PMAIP1, PMP22, PNPLA6, PODNL1, PODXL, PODXL2, POSTN, PPARG, PPAT, PPBP, PPFIBP1, PPM1F, PPP1R14A, PPP1R14B, PPP1R14C, PPP1R14D, PPP1R15A, PPP1R16B, PRAM1, PRAME, PRC1, PRDX4, PRELP, PREX1, PREX2, PRF1, PRG4, PRICKLE2, PRKCE, PRKCQ, PRKG1, PRKG2, PROM2, PROS1, PRR11, PRR36, PRSS12, PRSS2, PRSS22, PRX, PSAT1, PSMG3, PTAFR, PTCRA, PTGDS, PTGER4, PTGES, PTGIS, PTH1R, PTK6, PTN, PTPN1, PTPN13, PTPN21, PTPRB, PTPRC, PTPRH, PTPRM, PTTG1, PXDC1, PXMP4, PYCR1, QKI, QPCT, RAB11FIP1, RAC3, RAD51AP1, RAD54L, RADIL, RAI2, RALGPS2, RAMP1, RAMP2, RAMP3, RAPGEF4, RARRES2, RASAL1, RASGEF1B, RASGRF1, RASGRP4, RASIP1, RASL11A, RASL12, RASSF2, RASSF8, RBMS2, RBMS3, RBP2, RBP4, RCAN1, RCC1, RCN3, RDX, RECK, RECQL4, REEP1, REEP6, RETN, RETREG1, RFC4, RFLNB, RFX2, RGCC, RGS16, RGS2, RGS5, RGS9, RHBDL1, RHBDL2, RHOBTB2, RHOJ, RHOV, RHPN1, RILP, RILPL2, RIPOR1, RMI2, RNASE1, RNF122, RNF128, RNF144B, ROBO4, ROPN1L, ROR1, ROS1, RPL39L, RRAD, RRAS, RRM2, RS1, RSPH1, RSPH4A, RSPO1, RSPO2, RSPO4, RTKN2, RTN1, RTN4RL2, RXFP1, RXRG, S100A12, S100A2, S100A3, S100A4, S100A8, S100P, S1PR1, S1PR4, SACK1A, SACK1D, SAMD10, SAMHD1, SAPCD2, SASH1, SASH3, SBK1, SBSPON, SCARA3, SCARA5, SCARF1, SCD, SCD5, SCEL, SCG5, SCGB1A1, SCGB3A1, SCGB3A2, SCIMP, SCN4B, SCN7A, SCNN1B, SCNN1G, SCUBE1, SDC2, SDR16C5, SEC14L4, SEC14L6, SECISBP2L, SELE, SELENBP1, SELENOP, SELP, SELPLG, SEMA3B, SEMA3G, SEMA4B, SEMA5A, SEMA6A, SEMA6D, SEPTIN10, SERINC1, SERINC2, SERPINA1, SERPING1, SERTAD1, SERTM1, SESN1, SEZ6L2, SFN, SFRP5, SFTA2, SFTPA1, SFTPA2, SFTPB, SFTPC, SFTPD, SFXN1, SFXN4, SGCA, SGCE, SGCG, SGK1, SGMS2, SGPP2, SH2D3C, SH3BGRL, SH3BP5, SH3GL3, SHANK3, SHC3, SHCBP1, SHE, SHMT2, SHROOM4, SIDT2, SIGLEC1, SIGLEC14, SIRPA, SIRPB1, SIX1, SIX4, SKA1, SKA3, SLA, SLC11A1, SLC12A4, SLC14A1, SLC15A2, SLC15A3, SLC16A11, SLC16A14, SLC16A9, SLC17A9, SLC19A3, SLC1A1, SLC22A3, SLC24A3, SLC25A10, SLC25A25, SLC25A39, SLC27A3, SLC29A4, SLC2A1, SLC2A3, SLC34A2, SLC35F2, SLC39A11, SLC39A8, SLC44A2, SLC46A2, SLC50A1, SLC51B, SLC52A2, SLC5A9, SLC6A4, SLC6A8, SLC7A11, SLC7A5, SLC7A7, SLCO2A1, SLCO2B1, SLCO4C1, SLFN13, SLIT2, SLIT3, SLPI, SMAD6, SMAD7, SMAD9, SMARCA2, SMIM22, SMKR1, SMPDL3B, SNRK, SNTN, SNX22, SNX25, SNX30, SOCS2, SOCS3, SOD3, SORBS1, SORBS3, SOSTDC1, SOX17, SOX18, SOX4, SOX7, SPAAR, SPAG4, SPAG5, SPAG6, SPARCL1, SPATA18, SPC24, SPC25, SPDEF, SPI1, SPINK1, SPMIP6, SPN, SPNS2, SPOCK2, SPON1, SPP1, SPRING1, SPRR1B, SPRY4, SPRYD7, SPTBN1, SPTBN2, SRD5A3, SRGN, SRPK1, SRPX, SRPX2, SSR4, SSTR1, ST14, ST6GALNAC1, ST6GALNAC2, ST6GALNAC5, ST6GALNAC6, ST8SIA6, STAC, STARD13, STARD8, STEAP1, STEAP4, STK39, STOM, STOML3, STRA6, STX11, STX12, STX1A, STXBP6, STYK1, SULF1, SULT1A1, SULT1C4, SUSD2, SVEP1, SYNC, SYNM, SYNPO, SYNPO2, SYT12, SYT7, TACC1, TACC3, TAL1, TAMALIN, TBC1D2, TBX15, TBX2, TBX3, TBX4, TBX5, TCEAL2, TCF21, TCN1, TEDC2, TEF, TEK, TEKT1, TEKT2, TENT5B, TESC, TFAP2A, TFF1, TFPI2, TFRC, TGFB2, TGFBR2, TGFBR3, TGM1, TGM2, THBD, THBS2, THEM5, THEMIS2, THSD1, THY1, TIE1, TIMCC, TIMELESS, TIMP1, TIMP3, TINCR, TIPE2, TK1, TLCD1, TLR4, TLR8, TM6SF1, TMEM100, TMEM125, TMEM132A, TMEM139, TMEM150B, TMEM164, TMEM177, TMEM178A, TMEM184A, TMEM190, TMEM204, TMEM273, TMEM45B, TMEM47, TMEM59L, TMEM63C, TMEM74B, TMEM88, TMOD1, TMPRSS11E, TMPRSS2, TMPRSS4, TMSB15A, TMT1A, TMT1B, TNFRSF18, TNFRSF21, TNFRSF25, TNFSF12, TNFSF13, TNNC1, TNNI2, TNNT1, TNS1, TNS2, TNS3, TNS4, TNXB, TOM1L2, TONSL, TOP2A, TOP6BL, TOX2, TOX3, TPBG, TPPP, TPPP3, TPSAB1, TPSB2, TPX2, TRAF4, TREM1, TRIP13, TROAP, TRPV2, TSC22D3, TSKU, TSPAN12, TSPAN18, TSPAN4, TSPAN7, TTK, TTYH3, TUBA1A, TUBA4B, TUBB2B, TUBB3, TUBB6, TXNDC17, TXNIP, TYMS, TYROBP, UBASH3B, UBE2C, UBE2S, UBE2T, UBL3, UCHL1, UGDH, UHRF1, UNC13B, UNC13D, UNC5CL, UPK3B, UQCC2, USHBP1, UST, UTRN, VAMP2, VCAN, VEGFD, VEPH1, VGLL3, VIL1, VIM, VIPR1, VMO1, VMP1, VSIG1, VSIG2, VSIG4, VSIR, VSTM2L, VSTM4, VWF, WASF3, WDR38, WFDC2, WFDC3, WFS1, WIF1, WNT2, WNT3A, WNT7A, WNT9A, WWC2, WWTR1, XAGE2, XDH, XKRX, XPR1, ZBED2, ZBTB16, ZBTB4, ZDHHC9, ZEB1, ZEB2, ZFP36, ZFYVE9, ZMYND10, ZNF106, ZNF217, ZNF331, ZNF385B, ZNF692, ZWINT
Column: Table_10.xls-LUAD-id

Genes (141): A2M, ABCA3, ABI3BP, ACADL, ACKR1, ADH1B, ADRB1, ADRB2, AGER, ALPL, ANLN, ANOS1, AOC3, AQP1, AQP4, ARHGAP31, ARHGEF15, ATOH8, BIRC5, BTNL9, C1QB, C4BPA, C7, CACNA2D2, CAT, CAVIN2, CCNB1, CDC20, CGNL1, CHRDL1, CIMIP1, CLDN18, CLEC14A, CLEC3B, CLIC3, CLIC5, COX4I2, CPA3, CRTAC1, CSRNP1, CYP4B1, CYYR1, DES, DLC1, DMBT1, DUOX1, ECRG4, EDNRB, EFCC1, EMCN, EMP2, ENTREP1, ESAM, ETV4, FAM107A, FBLN5, FGD5, FHL5, FLRT3, FMO2, FOSB, GKN2, GPIHBP1, GPX2, HIGD1B, HSD17B6, HSPB6, HSPB8, ID4, IL33, INMT, ITM2A, JAM2, KANK3, LAMP3, LDB2, LPL, LRRK2, MAMDC2, MCEMP1, MFAP4, MMP28, MS4A15, MYBL2, NDNF, NPNT, NPR1, NRGN, PEBP4, PGC, PID1, PLA2G1B, PLAC9, PRX, PSAT1, PTGDS, PTPRB, RAI2, RAMP3, RASGRF1, RETN, RGCC, RRM2, SCGB1A1, SCGB3A1, SCGB3A2, SCN7A, SEMA3G, SFTPA1, SFTPA2, SFTPB, SFTPC, SFTPD, SLC1A1, SLC2A1, SLC39A8, SLIT3, SLPI, SPN, SUSD2, TCF21, TEK, TK1, TMEM100, TMT1A, TNNC1, TNS1, TNXB, TOP2A, TPPP3, TPSAB1, TPSB2, TPX2, UBE2C, UBE2T, VEGFD, VEPH1, VSIG2, VWF, WWC2, ZNF385B
Column: Table_11.xls-cor-Unnamed_1
Caption: lung cancer-related genes and showed a positive correlation with 130 lung cancer-related genes ( **Table S11**)  Correlation between OAS1, ACE2, TMPRSS2, and lung cancer-related genes  Click here for additional data file

Genes (79): A2M, ABCA3, ABI3BP, ACKR1, ADRB2, AGER, ALPL, ANLN, ANOS1, AOC3, BIRC5, BTNL9, CACNA2D2, CAT, CAVIN2, CCNB1, CDC20, CGNL1, CHRDL1, CLEC14A, CLEC3B, CLIC3, CLIC5, COX4I2, CPA3, CRTAC1, CSRNP1, CYP4B1, DES, EFCC1, EMCN, ENTREP1, FBLN5, FGD5, FHL5, FLRT3, FOSB, GPIHBP1, HSD17B6, LRRK2, MAMDC2, MCEMP1, MFAP4, MMP28, MS4A15, MYBL2, NPNT, PLA2G1B, PTGDS, RAI2, RASGRF1, RGCC, RRM2, SCGB1A1, SCGB3A1, SCN7A, SFTPA1, SFTPA2, SFTPB, SFTPC, SFTPD, SLC2A1, SLIT3, SPN, SUSD2, TCF21, TEK, TK1, TMT1A, TNS1, TOP2A, TPSAB1, TPSB2, TPX2, UBE2C, UBE2T, VEGFD, VSIG2, VWF
Column: Table_11.xls-survival_in_lung_cancer-symbol; Table_11.xls-survival_in_lung_cancer-symbol_1

Genes (8): HSD17B14, IFNAR2, IL10RB, OAS1, OAS3, SENP7, TULP2, ZBTB11
Column: Table_3.xls-Sheet1-Unnamed_4
Caption: trait locus (cis-eQTL) analysis for these variants in 33 cancer types. As summarized in **Table S3**  Click here for additional data file

Genes (7): ACE2, ATP6V1A, CCDC22, NPC1, PIK3C3, RAB7A, TMPRSS2
Column: Table_8.xls-Immune_infiltration_LUAD-Unnamed_1
Caption: abundance of most immune cell types in different cancer types (FDR < 0.01) ( **Table S8**)  Click here for additional data file

Paper: PMC8784815
